Paper: PMC12759220
Source: Rummagene, which extracts columns of genes from supplementary tables. Genes are given as human symbols even where the study used another organism, and not in the table's order.

Column: ADMA-38-e02427-s001.docx-9-Atom
Genes (10): F10, FOXRED1, F12, C3, C7, C9, C5, HMX1, SUPT20H, RLN2
